Source: Rummagene, which extracts columns of genes from supplementary tables. Genes are given as human symbols even where the study used another organism, and not in the table's order.

Genes (7): CD70, CXCL12, EPAS1, CXCR4, SLC2A1, CCND1, VEGFA
Column: molecules-27-08457.pdf-2-Unnamed_0

Paper: PMC9738223
